Paper: PMC2759639
Source: Rummagene, which extracts columns of genes from supplementary tables. Genes are given as human symbols even where the study used another organism, and not in the table's order.

Column: 1752-1947-0003-0000006905.nxml--Gene_if_known
Caption: common thyroid malignancy worldwide, comprising 50% to 70% of differentiated follicular cell thyroid carcinomas [8]-[**1**]  Genetic Differential Diagnosis of Thyroid Cancer Associated SyndromesRETPTENWRNAPCPRKAR1A
Genes (5): APC, PRKAR1A, RET, PTEN, WRN
